Gene lists read by software from the paper's tables and supplementary files (Rummagene). Names were converted to human gene symbols, whatever the organism studied; row order is not kept.

Genes (925): ASGR1 GLRA2 MS4A2 CHRM3 ERBB3 CNR2 MS4A15 GPR148 ITGA2 CLEC12B GPR26 GRM5 CLEC4F CD40 RIPK1 MET KIR2DL2 AR CD3D GALR3 MRGPRE GPR158 ADORA2A LTBR GPR153 GFRA4 GPR63 IL1R2 FCAMR FLT1 VSTM1 PTPRK MC3R XPR1 HTR1F GABRB1 PTPRS SSTR1 SORL1 ATP6AP2 GFRAL BCAM OXGR1 CLEC4G OPRM1 FCGR3A FCER1G ADRA2C LRP4 ITGB1 FOLR1 FPR3 PTGFR CASR MARCO BRS3 FGFR4 HTR1B TNFRSF13B CD8B HAVCR2 PTCH1 CD46 CNR1 LRP1B IL3RA KIR2DS4 ASGR2 GLP2R PROKR2 TACR3 CCR9 EPHB2 TREML1 CCKAR P2RY6 FAS PLXNB3 MRGPRX3 APLNR EDA2R HHIP RTP2 NPR2 CD209 GPR4 MS4A4A KISS1R GPRC5A ADRB1 ADGRB3 CHRM1 GPC1 LGR5 ADRA2B GPR22 KIDINS220 GPRC5B FLT4 LAT AGTR2 LRP11 NPR1 PKHD1L1 TNFRSF10C SLAMF9 CXCR2 DRD5 ADGRF5 HTR3C CLEC12A LEPROT IL21R ADGRL1 GPR37L1 FGFR3 NPY5R FGFR2 LRRC26 TNFRSF18 MS4A12 TGFBR2 ADRA1B CD244 IGSF11 IL2RB P2RY11 GPR25 CCR8 FCGR2C SDC1 EPHA8 GPR61 GPR176 ADGRL3 MC4R RPSA GPR87 ADRA2A RTN4RL1 ACKR4 ADGRE1 NRXN3 LRRTM3 ITGAE SV2A CD200R1 PTPRR PTPRZ1 GLRA1 PAQR5 GHSR HTR7 DRD3 GP1BA ACVR1C MS4A7 ITGA4 ADIPOR2 HTR4 KIR2DL5A IL31RA HLA-DRB1 ITGAM GPRC5D BOC GPR35 KLRK1 FCAR IL12RB1 ITGAX CTLA4 ADAM22 ADGRF1 VIPR1 GPR143 MRC1 GLRA3 LILRB4 PTPRT PTPRU FCRL5 UNC5B IZUMO1R CD300E P2RY8 LAMP1 TNFRSF6B CD302 CALCR ZP3 PTGIR CD55 LILRB2 LY75 PILRA ADRA1D CYSLTR2 ITGA2B IL17RC ADGRD1 RXFP3 ACVR1B NECTIN2 ADGRG1 PTK7 CHRM4 SELE ERBB4 CD3G CD27 DDR1 IMPG2 NOTCH4 SCARF1 PAQR6 SCARF2 TEK GPR174 MS4A5 LRP1 EDAR CD47 PLXNA3 PLAUR P2RY1 GHR IL20RB CD200R1L ICAM1 GPR162 EGFR PTGDR GPR31 CD300C IL4R IL22RA2 CD4 MERTK TAAR5 FCGR2B ADCYAP1R1 SLAMF1 ADGRG3 ITGA10 GPR146 CD93 FCRL3 NCAM1 ACVR1 MR1 EPHA1 ITGA9 IL17RD LRRTM4 SUCNR1 IL6R LRP5 ADORA1 HTR3E FGFR1 AVPR2 RYK GFRA3 KLRC4 GPR50 ALK GPR55 GRM3 FZD4 FCGRT NTSR1 FZD1 P2RY12 CLDN1 LPAR1 CMKLR1 TNFRSF11A NPSR1 FCMR TNFRSF11B EPHA5 SLC7A1 HTR2C IGFLR1 IL27RA RAMP3 CRHR1 LRP6 KLRC1 FZD6 PGRMC2 LPAR3 F11R HRH3 CDHR1 KIT PGRMC1 PTGER2 BTLA HTR2A CD163L1 LRRC55 NETO1 PVR PLXND1 LRRC38 TREM2 CSF2RB IFNAR1 GPBAR1 FFAR2 NRXN2 MPIG6B GRM4 TNFRSF17 ITGB6 GPR119 GPR88 GABBR1 PIGR IL10RB FLT3 KLRF1 GPR34 RELT TNFRSF9 AVPR1B OPN4 MOG NCSTN CD151 ITGA7 GPR156 GUCY2F CD3E GPRC5C NCR3 OXER1 VN1R3 CD300LG GP9 TNFRSF14 HTR5A PAQR7 PTPRF GLRB PARVA GRPR CD79A BMPR1A OSCAR HCAR2 SORT1 NPBWR2 DAG1 ITGA3 MTNR1B PLXNB1 SSTR4 MLNR CLEC2D FZD7 ZP4 ADRB3 ADGRA1 GPR78 PLA2R1 P2RY14 GPR85 CLEC4M GPR161 FZD9 F2RL2 TNFRSF8 MPL SLC52A2 NPBWR1 KIR3DL1 GIPR PTPRD LAIR1 LPAR5 GPR62 RYR2 NCR1 GPR152 PECAM1 AXL TAAR6 GALR2 PLXNB2 ACKR3 TACR2 CXCR6 LTK MRC2 IL13RA1 SDC3 OXTR TRADD GPR75 LRRC52 CD2 CXADR SDC2 KIR2DL1 CD7 IL20RA HRH1 OPRD1 CD44 NMUR2 IGF1R MC2R BEX3 PTCRA SLC52A1 SIRPA CLEC2B PTGER1 GPR20 ADGRE3 PRLHR TNFRSF4 TSHR IL23R GPR17 IL15RA MAS1L NTRK1 ROBO2 CHRM5 FSHR IGSF1 KLRG1 ROBO1 GFRA2 IGSF23 F2RL3 MS4A6E TREM1 NISCH ITGAV KIR2DL3 HCAR3 LILRB3 SLAMF6 LIFR FOLR2 TNFRSF10D KLRC3 CD69 CLEC9A GPR183 VN1R2 UTS2R ATRN GPR42 NPY1R GNRHR GPRC6A NRP1 KIR2DS2 DNER CD28 IL2RG S1PR5 PTH1R GFRA1 TNFRSF1B F2RL1 FCGR2A PTPRN LRP10 IFNLR1 PDGFRA FPR1 CCR1 SIGMAR1 CD36 GPR157 EPHA3 GPR52 GPR21 NPR3 FZD5 PROCR VN1R4 OPRK1 IL12RB2 CD22 ROBO4 IL6ST INSR CNTFR PTGER3 MCHR2 TLR3 GCGR RTP1 KIR3DL3 SSTR2 FCGR3B PAQR9 GPR132 EPHA6 LILRA1 RAMP1 NMBR ACKR1 LPAR2 ITGB8 ADGRE2 EPOR MC5R GPR15 HTR3A MUC1 ADGRA2 VIPR2 TLR5 LHCGR UNC5C GPR171 ADGRG7 KLRB1 IFNAR2 HRH2 SLC22A17 CSF3R ITGA6 KLRF2 ADGRD2 PHEX FPR2 ADORA2B NPY4R APOBR TNFRSF1A CR2 TFRC AMHR2 TLR9 QRFPR TNFRSF25 LRRC4 HCRTR1 AGTR1 CCR3 CUBN CXCR3 TMEM219 CD300LF KDR TNFRSF12A GYPA CCRL2 CCR6 GABBR2 IL17RA MRGPRG CD163 LILRA4 VSIG4 TGFBR1 GRM7 PLXNC1 MCHR1 NFAM1 PTPRQ GPR27 HTR2B TBXA2R BDKRB1 CXCR5 LPAR4 SLAMF8 GPR82 GPR3 MTNR1A IL11RA LSR ADGRL2 PTAFR ACKR2 P2RY13 SIRPB1 LDLRAD3 ADGRG6 ITGB5 COLEC12 GHRHR SLC1A5 TNFRSF19 KLRC2 CCR5 CD300LB NEO1 PLXNA2 TIE1 SLC20A2 TNFRSF10A MS4A8 OPRL1 ERBB2 TREML4 PLXNA4 CD300A IL2RA HTR6 HTR3B IL13RA2 STAB1 HCAR1 ANTXR2 CXCR1 GUCY2D CLEC1B IL10RA VSIR CCR4 ITGAD ADIPOR1 GPR19 GALR1 FCER2 DRD1 MRGPRD HAVCR1 ADORA3 STAB2 LILRB5 NCR2 MS4A6A ROR2 RAMP2 GPR12 ADGRA3 PROKR1 S1PR4 HTR1A F3 S1PR2 MYLK TNFRSF10B NETO2 ZP2 BDKRB2 CMKLR2 TGFBR3 FLVCR1 NTRK3 SCTR NGFR TFR2 DSG3 EPHB6 CD14 CCR7 FZD3 ADGRE5 FCRL4 CRLF2 GP6 EPHB3 GPR179 MAS1 XCR1 EPHA7 BMPR1B CCR10 LEPR PTPRM JMJD6 CELSR2 ADGRB2 ROS1 HCRTR2 PLXNA1 SMAD3 MUSK IL22RA1 FZD2 DOK7 MC1R FCRL1 LRP2 IL7R LINGO1 GPR18 CALCRL PTGDR2 SUSD2 TLR8 KLRD1 IL9R LRP3 NRXN1 MYLK2 C5AR2 MRGPRX1 GPR149 FFAR3 NPFFR1 FCRL2 KIR2DL5B RIPK3 TAAR9 ITGAL RTN4R GPR101 LPAR6 MS4A14 SELL NOTCH2 ACKR5 LTB4R2 DRD2 NOTCH3 LMBR1L MRGPRF NRP2 C3AR1 CD83 GPER1 GPR141 CDON CD180 ADGRG5 NRCAM GABRB2 ACVR2B ADGRL4 CD84 GPR139 PDGFRB RXFP1 ACVR2A OGFR GPR151 STRA6 FFAR4 GPR142 TLR7 FCER1A GRM8 TIGIT KIR3DL2 CYSLTR1 S1PR1 KIR3DS1 NMUR1 TAAR1 MSR1 HTR3D ADRA1A SEMA4C KREMEN1 SCARA5 P2RY4 FCRL6 CSF2RA SDC4 ADGRG2 PILRB CX3CR1 PRLR FGFRL1 ROBO3 TAAR8 SSTR5 CLEC5A GPR33 FZD8 ITGB4 CD8A EDNRA GPR6 NTRK2 GPR83 GPR39 CLEC7A ADGRV1 GRM2 CCR2 EPHB1 CD96 ADGRG4 ITGA8 UNC5D TACR1 KIR2DS3 GPR135 AVPR1A GUCY2C IL5RA ITGB3 NOTCH1 DGCR2 GRM6 ACVRL1 DCC CXCR4 IGF2R BMPR2 RTN4RL2 KREMEN2 P2RY2 LGR4 CR1 IFNGR2 HRH4 GPR37 CAV1 EDNRB KLRG2 IFNGR1 ITGB7 AGER LRP8 RET CDHR3 ICOS LTB4R KIR2DL4 S1PR3 VLDLR ROR1 MRGPRX2 BAMBI NPY2R HMMR IL17RB GABRB3 GPR150 CELSR3 P2RY10 FCGR1A GLP1R CD160 OLR1 EPHA10 TRHR ITGA5 MS4A10 LILRA2 NPFFR2 LRRC4C KIR2DS5 CD79B IL17RE CD247 ILDR1 TNFRSF13C TNFRSF21 SLAMF7 NECTIN4 PDCD1 CHRM2 DDR2 LRRTM1 LILRA6 SCARB1 TAAR2 ITGB2 LILRA5 GPR84 GPR65 PKHD1 MST1R FZD10 HTR1D SSTR3 EPHA4 OSMR GPR32 C5AR1 NTSR2 CD226 EPHA2 LDLR UNC5A LRP12 GPR173 CRHR2 SELP SMO ADRB2 GPR160 PTCH2 HTR1E FFAR1 DRD4 RXFP2 PAQR8 CD74 MRGPRX4 ANTXR1 VN1R5 VN1R1 CSF1R CELSR1 CD300LD RXFP4 PTGER4 TREML2 GPR45 CCKBR LGR6 GRM1 CLEC2A THBD INSRR F2R LILRB1 ITGA1 KIR2DS1 EPHB4 ADGRB1 PTH2R GPR68 ITGA11 TYRO3 NECTIN1
Column: 41590_2024_1857_MOESM2_ESM.csv--ABCC8

Genes (558): BMP15 GNAS WNT9A EDN2 CCL17 TNC IL1B HLA-B FGF16 CCL4L1 IL36G LAMA3 AGT FGF9 ADIPOQ CSH2 LRPAP1 NRG4 FN1 SEMA3A CCL25 DEFB4A CCL21 INHA RLN2 ICAM3 PRLH IL4 NTF3 CCL5 IFNA2 IFNK APELA PSPN IL12A GDF15 PSEN1 NXPH1 NPW TFPI GUCA2A LEAP2 KITLG EDN3 RSPO4 COL1A2 WNT10B SEMA3F ADAM9 CCL7 IL20 GAL RELN CD58 GHRH IL17F NPPB HMGB1 BMP7 HLA-G TNFSF9 IFNA21 RGMA EDA GNRH1 FGA IFNA14 COL4A4 BMP6 FGF21 THBS3 IFNA17 PF4V1 AVP PMCH TRH CCL26 LIPH EFNA3 ANXA1 TGFB3 COL5A2 APOE CRIPTO OMG CALCA EFNA1 HLA-A GAST ARF6 QRFP SERPINC1 EFNB1 CORT FGF13 WNT3 PCSK9 RSPO2 FGF17 LAMA5 LAMA2 CCL1 CXCL14 EPGN NPB IL3 WNT9B GH1 WNT8A VWF LAMB2 S100A10 CALM2 ZG16B IL6 APOA1 IL11 TIMD4 PCNA NDP PROS1 IL36A SAA1 WNT2B GDF5 TFF2 CXCL8 GRN GDF1 TNFSF18 COL6A2 CCL22 IL13 TNFSF10 GDF9 GPHA2 ASIP IL22 CAMP XCL2 CCL16 PF4 ALOX5AP COL5A3 RLN3 CD24 SERPINA1 APLN IFNG FGF8 IGF2 MTMR4 MFAP2 LTF WNT1 ARTN BAG6 PRL MSTN TNFSF13B MST1 PTH ANGPT4 EFNB2 IL15 DUSP18 DKK1 INHBA GUCA1B JAG2 CCL18 TSLP ADAM23 IL9 GHRL FASLG COL4A6 COL2A1 CNTF CSF1 IL10 NPPC IFNA10 CCN1 LPA CCN3 IL36RN IL17A CSF2 ICAM5 CX3CL1 SPP1 TF DCN IL16 IFNB1 FSTL1 KISS1 CHAD DLL3 COL3A1 COL4A1 HLA-DQA2 BMP4 EFNA4 IFNA7 WNT5B NECTIN3 NRG1 IL26 COL6A1 PENK INHBC WNT5A GDF10 CCL14 GH2 MFAP5 MDK CXCL12 LEP WNT10A RTN4 RLN1 UTS2B MEGF10 TNFSF11 ENHO SST TGFB2 RARRES2 INSL5 IFNA6 FGF18 NPPA HLA-DQB1 SFRP2 LAMC3 MICA WNT16 NCR3LG1 MMP13 KNG1 PPY IL36B LAMB3 PDGFD CALCB VEGFA FGF20 SEMA7A WNT7A NID1 NTNG2 CDH1 NRG3 CCN2 HLA-E THBS2 EPO CCL20 FGF3 NTNG1 APOB CD70 ADAM12 GNRH2 GPHB5 IL18 BMP5 CRH IFNE IFNL1 GDF6 TAC4 LIF WNT11 NGF ARF1 CCL11 IFNA5 BTC WNT4 WNT2 PTH2 CXCL16 EBI3 DLK1 ICAM2 PROK2 IL17B NPS TLN1 CXCL3 RPS19 SEMA5A FGF1 FSHB GCG TAC3 SELPLG IL23A MLN JAG1 FGF23 PRND CXCL5 AREG ADAM2 BDNF CXCL9 THPO VEGFD CXCL2 NTN3 NRTN GDF7 INHBB TNF GUCA1A LAMA1 ANGPT1 SEMA3E SEMA6D LEFTY2 INHBE CCL23 CSF3 TSHB DKK4 OXT COL1A1 CALM3 COL11A1 WNT3A S100A9 TGFB1 IAPP CFH CD59 BMP2 TNFSF8 CCL3L1 IL24 NLGN1 THBS4 OSM IL25 CCL8 IL12B IL34 FGF5 CXCL1 XCL1 BMP8B POMC CALR AGRP TNFSF4 SYK S100A8 GUCA2B IL5 IL1RN NPFF IL21 HSPG2 CCL19 IL17C SPX TGFA CLCF1 SLIT1 UCN3 IFNA16 EGF SCT LAMA4 PDGFC COL6A3 CCL15 HGF IFNA4 HLA-C SHH SEMA3C COL18A1 TNFSF15 ADAM15 UCN2 FLT3LG WNT7B FGF2 DLL1 HEBP1 CXCL11 BMP10 CCL27 NMU TAC1 PNOC CNTN6 CXCL6 NLGN4X PYY GNAI2 CD40LG RSPO1 NLGN2 VIP VCAM1 LRRC4B IFNA1 EDN1 NODAL TNFSF14 WNT6 FGF7 PGF DLK2 INSL3 NXPH3 VTN NRG2 MADCAM1 NPNT ADCYAP1 SERPINE2 INS CCK LTA CXCL17 RAET1G NTN4 IFNL2 GIP CCL13 IL1A CNTN1 HLA-DPA1 PSAP C5 SERPING1 BMP8A IBSP COL4A2 CRP HCRT IL2 CGB3 ADM DLL4 CXCL13 SFRP1 NLGN3 EFNA2 CD48 CD86 PDYN GDF11 LAMC1 THBS1 CXCL10 ULBP3 C3 IL37 PPBP AGRN HSP90B1 OSTN GDF2 F8 PODXL2 PROK1 FGF4 LAMB1 ANGPTL1 SOST CGA SEMA3B COMP UCN FGF22 CSH1 KMT2E NTN1 GRP PTN IL33 HRG TNFSF13 APP GAS6 APOC3 LAMC2 FGF6 SLIT2 HLA-F IL27 ULBP1 IGF1 IL19 PTHLH MICB EFNB3 EREG IFNA8 TG PDCD1LG2 TNFSF12 CCL2 FGF10 RAET1E NPVF PDGFA ICAM4 AMH GALP SLIT3 LHB CCL24 COL5A1 PDGFB GDNF NMS CTF1 DKK2 HBEGF SHANK1 VEGFB SERPINE1 PRG4 RAET1L SEMA4D IL7 ADM2 IL31 IFNW1 IFNL3 CCL3 UTS2 NMB EFNA5 CCL4 NPY FGF19 LTB VEGFC ICOSLG NTS CD80 ANGPT2 CCL28 NTF4 CALM1 IHH RSPO3 DHH
Column: 41590_2024_1857_MOESM3_ESM.csv--A2M

Genes (290): SCN3A KCNK9 PKD2L2 CACNG7 KCNC4 KCNQ4 CLIC6 CACNB2 ANO9 CLCN5 CATSPER4 TRPC1 KCNK10 CLCNKB P2RX1 MIP LRRC8C KCNJ5 CHRNB2 GABRG2 TRPM5 TRPA1 KCNB2 KCNK5 MCOLN1 KCNJ3 CHRNA3 KCNC2 VDAC2 CHRND BEST1 KCNK6 CHRNG TRPV5 GABRE CACNA1H CATSPERD KCNT1 GRIN2B GRIA2 CLCN6 KCNA6 GABRA3 CLCN2 AQP12A KCNJ18 SCN9A ANO6 CACNG6 KCNH6 CHRNE KCNU1 KCNA3 GRID2 HCN4 P2RX5 P2RX7 CHRNA6 CACNA1F KCNA1 KCNA10 KCNS2 ANO8 CACNA2D2 GRIN3B AQP1 AQP6 GRID1 ANO10 KCNK7 HCN1 GABRA6 KCNC1 CACNA1D TPCN2 KCNH3 KCNJ12 ANO3 KCNQ1 GABRR1 TRPV6 TRPV2 KCNQ2 ITPR3 RYR3 CATSPERB GABRR3 ANO4 KCNK15 SCN3B TRPM7 TRPC6 TRPM4 TPCN1 P2RX3 KCNG3 CLIC3 P2RX6 GRIK1 AQP10 PKD2L1 CACNG8 KCNS1 KCNK16 KCNG1 CNGA4 KCNJ13 TRPV4 GRIK3 SCN4B CACNA2D3 CLCN4 LRRC8E KCNK1 GABRP CATSPER3 CNGA3 CATSPERG KCNH2 BSND CLIC2 GABRG3 KCNK17 ANO2 ANO7 KCNK2 GABRD KCNK4 CACNB4 GRIK5 AQP9 TRPC4 CACNG5 CATSPER2 TRPV3 KCNJ14 GABRA5 TRPV1 LRRC8D SCNN1A CLIC5 BEST2 GABRR2 KCNV2 KCNH7 KCNH5 CNGB3 KCNK3 SCN2A CACNG1 CACNA1B ZACN KCNS3 SCN1B ASIC1 GRIA4 TRPC3 SCN10A KCNH4 CNGA1 CLIC1 ITPR2 KCNA4 KCNN3 KCNC3 KCNJ10 CACNA1C KCNH1 HCN3 KCNJ11 CACNA2D4 ASIC3 CATSPER1 CHRNB4 ANO5 TRPM3 CHRNB1 ASIC4 AQP4 AQP11 GABRA4 VDAC3 KCND2 KCNN1 KCNJ2 BEST4 GRIN2A GRIK4 KCNG4 MCOLN3 KCNJ4 KCNQ5 VDAC1 TRPM1 CLCNKA HVCN1 GABRA2 SCN11A CHRNA9 CACNA1A KCNJ6 KCNH8 KCNJ15 CNGA2 KCNG2 AQP2 KCNJ16 CACNA1S SCN2B TRPC5 P2RX2 GRIN3A KCND1 SCNN1G AQP3 AQP5 SCN5A KCNF1 CHRNA4 CHRNA5 CNGB1 ASIC5 KCNV1 GABRG1 KCNN2 KCNA2 CFTR CACNB3 NALCN KCNJ9 AQP7 KCNB1 KCNQ3 KCND3 CLCN3 AQP12B GRIA1 CHRNA2 CHRNA10 BEST3 KCNJ1 KCNA7 KCNJ8 CACNG2 GABRQ SCN4A TRPC7 P2RX4 LRRC8A KCNMA1 GRIN2D LRRC8B GRIN2C MCOLN2 TRPM8 CACNA1G PKD2 CACNB1 CHRNB3 CACNA2D1 ASIC2 RYR1 CACNG4 ITPR1 SCN1A GRIK2 KCNK18 CHRNA1 KCNT2 KCNN4 KCNK13 SCNN1D SCNN1B HCN2 CACNA1I CLCN1 CHRNA7 KCNK12 TRPM6 GABRA1 AQP8 SCN8A TRPM2 GRIA3 CLIC4 CLCN7 CACNA1E GRIN1 CACNG3 KCNA5
Column: 41590_2024_1857_MOESM5_ESM.csv--ANO1

Genes (1856): ELOVL7 METTL3 ARSK ENO3 ATP2B4 NT5C2 GALK1 NT5C3A POR ASPH GLYATL2 VKORC1L1 NAPRT AUH MOCS2 PON3 CPOX CHIA INPP5J PDE8B QSOX2 IDO1 GK B3GNT5 SULT2A1 ABCA1 EHHADH UGT1A7 F10 RIDA PTGR1 LIG1 ABCC4 FUT3 POLG MDH1 SCD5 ENTPD5 PDE6H TDO2 BST1 AKR1B1 HSD3B7 TYW1 FKBP2 SHMT1 RPE65 MOCOS SMYD3 ZDHHC21 STS DECR1 CYP4A22 AGMAT DAGLB FKBP4 CYB5R2 DDX1 MIF GDPGP1 DUSP28 GUCY1B1 CES5A PLA2G7 OAS2 TXNRD3 TIGAR GSTT2B NAGS CYP46A1 PRMT7 IL33R NUDT14 UGT2B7 GSTO1 HACD4 PTS ALKBH8 OAS3 HDAC8 TYW5 PADI6 ECI2 AFMID MT-ND4 SCD GCDH PCBD2 OTC NADK2 SCP2 TDG BCKDHB ST3GAL1 PLD4 RENBP PLA2G2F HSD17B12 NUDT1 NOS3 HYAL1 ALOX15B ABCB1 ALDOC GLUL DNMT3A NEU3 BLVRA TPSD1 ALDH3A1 RUVBL2 LYPLA2 KAT7 CHAC1 ATP9A CRYZ MCEE AKR1D1 AK9 UTY SMOX ASPDH PYGB TREH CMPK2 ETNPPL ALG2 PTGES LYZ LIPC PPID PLA2G1B PGAM2 CA5B GK5 ST8SIA1 AGPAT2 NDUFV1 NUDT2 NUDT9 COQ7 EXTL3 NME3 DNMT1 PGM2L1 ME3 DDX42 GALK2 AOAH PRDX2 FTH1 ABHD12 ATP2B2 ABHD10 CYP3A43 PRKN GSTO2 OGDH A4GALT FKBP5 IDS GLYAT ADH7 LOXL3 MBOAT1 PLCD3 POLE B3GALT4 NEU4 ATP1A1 NAAA IL4I1 PSMB5 UAP1 PIP5K1B OSGEP IVD PLD1 UXS1 KMT5B DDO PROC LPCAT3 PDE9A AKR1E2 KDM3B AGPS DLAT SOD1 GGT5 RRM1 DHRS9 GBA1 AMY2B BCAT2 EYA3 GLS2 KMT2B F7 PPIL4 CA2 MT-CO3 ST6GAL2 LTA4H AK4 CYP19A1 DMGDH SUOX TPH2 NSDHL ACOT2 BRIP1 DGKG PARP2 AKR1C3 AK5 LCMT1 DPAGT1 IMPDH1 PLCE1 TAT KDSR EXT2 AACS ST6GALNAC3 FPGS SULT1C3 ALDH1B1 GSTM2 ADI1 PANK1 F2 SDHA NME6 COASY UQCRFS1 CAMKMT PLCB4 TKTL2 CNDP2 PLA2G4E SLC27A3 PTDSS2 FARS2 CPA2 GPX3 ARSB HMGCR KDM6A PPIE ACOT7 CERK HSPD1 MFNG SORD DAO ACYP2 HSPA5 RETSAT LIPG GLYATL3 SARDH METTL1 TPP2 GALNS SMS NDST1 FADS1 SULT1B1 HK2 AGBL4 GNE ACSL3 FTCD DPYS IL1RAP ACAA1 NUDT5 ACYP1 ARSG HLCS PIP5KL1 DGKQ HSD17B7 MPG PDXK HSD17B8 CYB5R4 PIN4 PDE4B ADCY5 ALG8 BCKDHA ALG10B TKTL1 PDE7A PRMT5 MMAB NMT1 PTDSS1 MICAL1 HS3ST2 SIRT4 NUDT4 MGST1 GPD1 DHODH ENO2 PLCH1 LDHAL6A SLC27A2 CBR1 GLA C1GALT1 LPCAT1 NUDT15 ADCY3 BRCA1 PPIAL4A BHMT ANPEP POMT2 MVK ADH1A KDM5B TMLHE HEXB PLD3 LYZL1 NUDT18 AMDHD1 LDHAL6B PUS3 PRUNE1 ATP11A CYP4F22 ACSL1 GALNT10 KMT2D NSF COQ5 NFS1 GPX8 F13A1 PLB1 GLUD2 TH MAN2A1 FUT2 SDHB ALDH1A1 PNPO MGAT1 ACSM3 CRAT PDE6C FUCA1 PEPD SACM1L CTPS1 FARSB BAAT GMPPB PTGDS UGT8 RAD1 TKFC ACHE GCNT3 RRM2B PDE12 CDO1 B3GALT2 CTSD CA14 CYP27B1 CBL ADCY2 ACSS3 ADA GALNT14 EYA4 CDKAL1 MCCC1 HGD NANS D2HGDH HMOX2 ATP8A1 KDM4D POGLUT1 PSAT1 ASL GALNT2 DPM1 BHMT2 DECR2 HS3ST3B1 RARS2 HMGCLL1 NPEPPS PXDNL B4GALT6 CREBBP ABCC1 PGS1 RIMKLA H6PD ABHD5 MAN2C1 ST3GAL4 KDM1A GPX6 HSD17B3 CYP2J2 CA3 SETDB1 GUK1 HS3ST6 FKBP7 HKDC1 LPCAT4 ACO2 UGT1A6 NDUFV2 PCBD1 ELANE GPX7 BCHE PPIL3 PNMT RAP1B DCP1A PADI3 PIGL PIPOX CRLS1 ACADM PLA2G12A ADCY4 KATNAL1 DGAT2 EXTL1 GDE1 PPIA GALNT6 MTHFD2 ACOT4 POLR1B TET1 KDM7A NDST2 PLA2G3 LBR COLGALT1 GOT1L1 B3GALNT1 GPCPD1 CA5A FKBP3 ACSF3 ALDH9A1 MANBA GANAB PNLIPRP3 MT-ND6 DPH1 CHSY1 QTRT1 GFPT2 ALKBH5 UPB1 CSGALNACT2 NMNAT2 HSD17B6 HSD17B2 LDHB B4GALT7 LIG3 PYCR1 UGT1A5 PGAM1 AANAT CYP4V2 DOT1L ATP1A3 DPH6 ME2 UGP2 PLCB2 PRDX4 HS3ST3A1 ACSL6 NNT SPTLC3 UGT2A1 RRM2 DCPS MT-ND1 ACACB B3GALNT2 DGUOK MTHFR ACSM1 CTH GFPT1 DCP2 PYGM TUT4 PSMB7 PNPT1 FKBP1B MCCC2 PPA2 NQO1 B3GALT6 CA9 PISD PSMB10 PAH SOAT1 PIP4P2 B4GALNT4 AGTPBP1 KDM4A NDUFS3 CH25H GAD1 ATP2A2 DIO3 LPCAT2 ACAT1 UGT2B15 PON2 DIMT1 INMT PTGIS FAAH DNMT3B PLPP3 HADH CA7 SRD5A1 HSD11B1 ATP11C GALM FMO2 SOAT2 MGAT5 ECI1 DDC LCMT2 PTGES2 TNKS SRR DHRS4 GSTK1 PPIF TET2 CYP24A1 KAT6B GBE1 ACP4 GDPD5 MAT2A ACADVL FUT6 PPCDC UPP1 GART GLYATL1 GGT6 PLA2G4B UGCG NMT2 MECOM PNPLA3 PDSS2 MAN2B1 ENGASE GAA GGPS1 TRDMT1 ALDH1L2 CYB5R5 PAFAH1B2 ENO1 NAT2 ADAT1 B4GALNT3 HELB PAOX LCAT CYP27A1 PRMT2 GDPD2 PI4K2B MAN1A2 MGAT2 HMGCS2 ELOVL5 HAT1 CROT NANP NIT2 ABCC3 GYG2 CYP1A2 CYP51A1 ST3GAL5 MOGAT3 DDX52 NMRK2 PNPLA7 PAFAH1B3 SAT2 AGK TYW2 CKB NAPEPLD PDE2A ACACA PRMT6 PANK2 ALDOA CBR4 RDH11 CYP1B1 P4HB ALG5 RUVBL1 GSTA4 MGAT4B SPHK1 ALAS2 PPAT DGKZ GALNT8 ALG6 CS DPP8 PDE10A PMM1 PNPLA8 PIGA MSRA AMPD3 NADK PDE1C ADPRM IARS2 AKR1B10 PGK2 B3GAT1 HGSNAT CDS2 TALDO1 DERA PI4K2A ETFDH ALOX12 SHPK VKORC1 DOLK AGA KMO DPEP1 SRD5A3 HENMT1 UROS ITPKC MECR ENPP7 PLOD2 ACER2 NMNAT1 PTGS1 ALKBH3 ALOX5 CAD B3GNT2 SULT1E1 AADAT NUDT12 PLA2G4C ASH1L TET3 FDXR KAT2B PNPLA2 NSUN2 LIPA GGH PDE1A TRIM24 LDHA RDH13 RPEL1 P3H2 CYP11A1 HTD2 IYD OLAH AWAT2 PIP5K1C P4HA3 IDH1 NUDT10 SRXN1 ATP8B1 P4HA1 NDUFS7 OGT CHIT1 MAN1C1 ELOVL6 ADA2 DPEP3 CES1 ATP1A4 GALT PLPP6 ACOT11 PDIA4 ARG1 PGM1 DUOX2 CAT ACY3 SEPHS1 EYA2 OGA AGMO KDM5C CDA HMGCL PARP1 FTSJ1 DGKA PLA2G10 ATP1A2 MGAT3 ADCY1 METAP2 POMGNT2 PHYH SEC11A CYP11B2 ALDH6A1 PCCA ADH5 MPO RFNG CPT1B PLCG1 FUT1 ALDH3B1 PSMB8 HACL1 ABCB5 CYP2E1 ACOX3 DUOX1 ALDOB DCTD AMDHD2 L3HYPDH PRDX5 PADI2 ALDH1L1 DGKI ACSM2B CTSL FKBP9 ACER3 MBOAT2 HSD3B2 PPME1 UGT2B11 CHPT1 REN HYAL3 ABCC10 RPIA MSRB2 PRMT1 EBP PMM2 ART3 FECH ACSF2 HAS2 RFK GUCY1A1 HPRT1 AK1 GSTA5 RAD9A PLCZ1 XYLB PDE1B SUV39H2 HACD1 PAM SIRT3 PXDN DPYD SUMF1 QDPR SDS PPIL2 ATP6V1A GLUD1 DGKK AOC3 TYMP TPST1 PCMT1 CANT1 DHDH GSTZ1 ARSA ALDH7A1 LCT PLCD4 NCOA1 SRM FARSA ACSS2 GLDC ALG10 HIBCH CES2 APRT RDH16 ALDH2 GLS GYG1 PTPN20 SLC27A6 SGPL1 ENTPD6 NUDT16 AASDHPPT ALPG FLAD1 ENOPH1 FUCA2 ME1 FDPS NDUFS8 OXSM ABCG2 HDAC1 LAP3 PARS2 AKR1C1 UCK2 CYP39A1 ATIC TXNRD2 DGKB PDHA1 P3H1 ADSL LYZL2 LNPEP PLA2G2E ACY1 FUOM TXNDC12 CSAD PRDM6 PNP NQO2 CYP1A1 CYB5R3 NAA30 HAGH ACE2 MSRB1 CA4 PFKL FIG4 PNLIP OXCT2 PARK7 PRDM16 PLCD1 TPMT PRMT3 GK3 PPIH PECR GLYCTK SULT2B1 JMJD7 OGDHL ACP7 UROD SULT1A3 PDF CBS TRMT61A ARG2 MTHFD2L DHTKD1 CPA1 HIF1AN PNPLA5 ACSM4 PIP4K2A MTHFD1L ALDH1A3 PTGR2 LCLAT1 ATP2A1 PRIM1 ATP10B FTMT RAP1A AGXT DTYMK SMPD4 ISYNA1 NAGLU GALC DNM3 SULT1A2 ADPGK NDUFS1 LIPT2 HCCS FAAH2 HPGDS TREX1 PCYT1B PDE6G GLCE GPLD1 NEU1 ECHS1 NT5C3B NME2 LYPLA1 CYP3A4 GSTM5 SULT1A1 SOD2 PADI4 DDAH2 LDHC SUCLA2 UGT1A8 ALOX15 ABCB4 GNPDA1 GCLC KYNU KMT5A LFNG ACOT12 MPI DIO1 GAPDH LPO GALNT11 MAOB GMPR2 NAXE GCNT4 ALAS1 MTR GSTT1 ASAH1 TRMT44 PHF8 CGAS ATP2A3 GSTM1 PPIP5K2 GALNT13 ADPRH UGT1A9 EHMT2 TM7SF2 HACD2 MPST UGT3A2 DBT GLO1 NEU2 DNM2 LIG4 GGT7 VNN1 PPA1 ITPKB POFUT1 SLC27A5 KDM2A KL GK2 GALNT3 IMPDH2 SETD1A PLOD1 GOT1 HRAS NDST3 TRAF6 MGST3 CYP4F8 SI ADK CHST13 AK2 NSD3 XYLT2 ST3GAL2 CHSY3 ENPP6 CNDP1 PAPPA XDH YARS2 SHMT2 GALNT17 ATP8B2 CYBRD1 AMPD2 MAN2B2 CKMT1A LOX AADAC NPL DCK PLA1A PRXL2B CERS4 CYP8B1 ACO1 ECHDC1 NUDT11 LTC4S MT-ND5 ACADS AMD1 IDI1 AK7 MMP9 ALDH1A2 DCTPP1 DHFR2 SDR16C5 HAO2 ATP7A PDHB TARS2 CERS3 GCK IP6K1 CYP17A1 PGD CHST6 KDM1B DLST GMPR ENTPD4 AS3MT PCYT2 CHST14 AMY1A CNOT6 MIOX NDST4 ART5 MGAT5B HSD17B1 PGM3 CNP POLD1 AKR1C2 PLD2 GALNT7 PLPP4 HAO1 XYLT1 CYP2C8 UMPS NOS1 ACSL4 GCNT1 DBH GALNTL6 GNPNAT1 SULT6B1 EDEM3 UGT2B4 AK3 TRPT1 ASAH2 CHST1 TGDS GANC APIP PFKP CP HDAC2 CMPK1 ST3GAL3 OPLAH TNKS2 ADCY8 CYP2C19 CHPF HK1 UGDH PCYT1A MSMO1 SPHK2 ACSBG1 GPAT3 ACSM2A MT-ND3 NUS1 LSS KMT2A SOD3 GSS GPAM PORCN ADCY6 CPT2 GATM PMVK PFAS GDA BBOX1 FH AGBL5 PPIP5K1 LARS2 DEGS2 CHST7 HOGA1 FKBP11 AMT AGPAT5 ITPKA ACAA2 HS3ST4 SETDB2 ATP2B3 NME4 DHX8 ACADL PRDX6 INPP5K HSD17B14 SPACA5 DHRS3 GPI AGPAT4 PSMB11 CRYL1 ATP11B AMY1C SIRT6 RAC1 TRMT61B GPAT2 NXN ACER1 EGLN1 CHDH METAP1 ALAD GCAT HAAO ALDH3A2 DDX21 MOGAT1 NTPCR ALG12 AOC2 ACSM6 TMEM86B AK8 BLMH KAT5 ATP7B PHYKPL UCKL1 BLVRB ACSL5 RIMKLB CTSV CES3 CTPS2 BDH2 PAICS ATP12A CYP4F3 FMO3 ASMT PEMT ATP8B3 GALNT18 B4GALT4 BTD SMYD2 MTAP DHCR24 B3GAT2 ALKBH4 HADHB JADE2 NSD1 ZDHHC8 CNOT7 ZDHHC7 PDE7B AHCYL2 PDIA2 CA6 AASS GUCY1A2 ABCC2 GALNT1 AWAT1 PAPSS2 CYC1 CASP7 PRPS1L1 HACD3 GSTM4 CLOCK UROC1 PRDM9 HDAC10 ABCB6 UGT2B10 PPIB NAMPT QPRT DGKD CARNMT1 CYP2R1 NLN CNOT6L COLGALT2 CMAS NT5C1A CHST11 G6PD EGLN2 AKR1C4 LPGAT1 PPOX ZDHHC2 ODC1 LRAT KDM3A B4GALT1 WARS2 B3GALT1 TYMS TRMT10A MT-CO1 CNOT4 DHDDS KDM4C TRMT10C B3GNT4 KDM2B PNPLA6 PPIG B3GNT3 CA12 HMGCS1 LYZL6 NME7 DLD ELOVL1 GCH1 TKT DSE TXNRD1 PDE4D ADH1C CERS2 UNG GPAT4 KDM6B SAT1 ACMSD HAL FTO HSD17B10 PLA2G2D ATP8B4 ADH6 PDE6A CYP2A13 CYP2S1 PRODH CHST3 CERS5 NAALAD2 ST6GALNAC2 CPT1C SDSL KATNAL2 HDAC3 HSP90AA1 PNPLA4 GUSB AGXT2 PRPS2 UGT1A3 ARSF POLA1 PLOD3 UGT2A2 DPEP2 ASS1 BCAT1 PYCR3 PDIA6 B3GNT6 ATP10D PGGHG REV3L HAS1 ESD DDX49 GAL3ST1 SMPD3 ENTPD8 MSRB3 NNMT PIP4P1 TP53I3 DDX19B EPHX2 PCCB FASN ITPK1 TBXAS1 PLA2G4D HADHA MOCS1 CERS6 ASNS DCP1B GBA2 TPI1 RBKS PCK2 ATAT1 GALNT16 PDE4A TPH1 RNLS PDE4C GGT1 HPD ALG3 SARS2 SULT1C2 PLA2G5 ELOVL3 PDE3B MARS2 ELOVL4 ALG11 GRHPR TK2 LIPF GAPDHS NMRK1 NT5E CARS2 DHCR7 NAGA SMPD1 PRDX1 CRYM VARS2 EPHX1 PADI1 ACOT8 GSTT2 GPD1L CYP4F2 KAT6A THTPA GYS1 CDIPT QSOX1 HS3ST5 PRPS1 IDH2 IDUA PKLR SUCLG1 FKBP14 UGT2B28 ADAT2 GADL1 GPHN PRDX3 UPP2 MLYCD CARM1 TRMT13 ACADSB PPIL1 MT-ND2 CYP4B1 GGCT AGPAT1 ACSM5 HEXA AFG2A GXYLT1 RDH10 LRTOMT ASPA ACLY EARS2 NAT8 GALE CHPF2 AHCY KMT5C CHD4 IPPK LDHD P4HA2 DCT NGLY1 MCAT ALOXE3 GPX4 DPH2 UGT2B17 SGSH TRMT2B OAT CLYBL DDX39B RPE ASRGL1 COQ2 CTSS ALG13 GNMT B4GALNT1 FOLH1 PAPSS1 ALDH8A1 ATP5F1B AMY1B CYP4F12 FXN FKBP1A HK3 CKM LPL SEC11C EHMT1 MGLL DDX47 DGKH TRMT5 FUT5 PDE11A BDH1 PTGR3 GPT ACSBG2 SELENOI BCO2 MVD SLC27A4 DGAT1 CYP21A2 AGL USP22 TPP1 NIT1 GSTM3 TPO PNLIPRP2 HSD17B11 DHFR HDC AARS2 IDH3A GALNT4 CYP4Z1 RBX1 LPIN3 GBA3 UBE2Q2 GGCX PRDM2 FAH PLA2G15 PC STT3B NUDT13 HMBS PLA2G2A SPTLC1 ATP2C1 RTCB THEM5 IDI2 AOX1 ALKBH1 DHX37 NAGK MGMT AMPD1 MDH2 CA13 PFKM PLCB1 MAN2A2 SETD7 KDM5D PLCH2 COQ3 DNM1 NTMT1 MT-CO2 EPX UGT3A1 SGMS2 ADCY7 PARN DIO2 GMDS GCNT2 ART4 GSTA1 DNAJC6 GNPAT ATP4A HNMT TRHDE SQLE CYP11B1 HMOX1 OGG1 CHST12 HAS3 TECR LIPE NSD2 SELENBP1 NOS2 SETD3 TRMT1 OXCT1 CARNS1 RDH12 ADCY9 GSTA3 URAD MRI1 ACOT13 PCYOX1 KAT2A PLA2G6 PON1 GNPDA2 KATNA1 SIRT1 GFER PDE6B TRIT1 HARS2 ART1 ENTPD7 FAR1 NADSYN1 ENTPD3 EXT1 NMNAT3 EP300 MOGS GALNT12 HSD17B4 PGLYRP2 GALNT15 GAMT PANK3 AKR1A1 GPT2 HIBADH DDAH1 CYP4F11 TPSB2 CDS1 ATP2C2 FHIT CBR3 PAFAH2 KHK ATP9B CYP3A5 GYS2 ST6GALNAC4 PIP4K2B FMO1 MOGAT2 TPK1 CPS1 UGT1A1 CYP2C18 TPST2 DDT DHPS CYP4A11 IP6K3 AGPAT3 CNOT8 GSTP1 CKMT2 KMT2C PPWD1 SEPHS2 PCK1 PDSS1 SGMS1 GPD2 MGAT4C ADCY10 CYP2F1 LPIN1 PARG PLA2G4A HPSE IDNK SULT1C4 ELOVL2 MGAT4A MTHFD1 MGST2 AGBL1 CHST15 SPAST MAOA ATP10A DPH5 ACOX2 B4GALT5 AOC1 ENTPD1 ST6GALNAC1 CHD3 ABCC11 PPIC SEPSECS FAR2 ABAT GSTA2 CD38 MTHFS KDM4B ASPG ACSS1 KYAT1 HSD3B1 TST ADH4 PSMB9 AKR1B15 UGT1A10 FUT8 ADO PYCR2 COX10 PLPP1 UCK1 EZH2 COMT DARS2 PGLS THEM4 FADS2 GMPS ALDH3B2 ALDH5A1 GPX1 MAN1A1 BCO1 CYP2C9 GPX5 DEGS1 MANEA PTGS2 PPCS NUDT3 B4GALT2 FDFT1 KDM5A FUT4 CSGALNACT1 ATP8A2 CYP7B1 FMO5 ADH1B AKR7A2 PIR UGT1A4 CEL SETD2 ICMT SUV39H1 GAD2 LOXL2 TREX2 GNS CEPT1 HDAC6 PDHA2 PLPP2 PSTK ALDH18A1 KAT8 NT5C1B ATP2B1 ALDH4A1 QRSL1 ETHE1 DCXR LIAS NARS2 NAT1 ALG1 RDH8 AICDA PLCB3 EYA1 PPT1 FAHD1 SETMAR CHAT EZH1 PIN1 MAT1A GALNT9 HYI ST6GAL1 TPSAB1 ADHFE1 ASPNAT PHOSPHO2 B3GAT3 OAS1 PIP4K2C LPIN2 RDH5 CASP3 CEMIP DNM1L TYR PGP SC5D SULT1A4 PLPP5 POLR1A EGLN3 GALNT5 STT3A PTGES3 CYP3A7 CPD ACAT2 ACOX1 POMT1 GSR SPTLC2 UGT2A3 SETD1B CYP7A1 FPGT CYP2A7 TYW3 DDX6 NAXD SCLY ABCA4 DAGLA KYAT3 FMO4 IPMK PDE5A CA1 PUDP SUCLG2 CPT1A SPR MAN1B1 B4GALT3 AMY2A FKBP10 NAGPA GLB1 PIP5K1A SIAE RDH14 MTFMT SRD5A2 VNN2 PGM2 PDE3A GPX2 ACE PDE8A CHAC2 CERS1 L2HGDH ACOT1 EPHX3 PHGDH HPGD CYP2U1 AK6 PSMB6 ABO TK1 CYB5R1 ABHD6 MGAM ALG9 PRODH2 PYGL PLCG2 NDUFS2 PLA2G4F PAN2 HS3ST1 CTSA GOT2 ABHD3 DGKE FKBP8 AMACR FUT9 SMPD2
Column: 41590_2024_1857_MOESM6_ESM.tsv--enzyme

Paper: PMC11224023 (part 1 of 2)
